Paper: PMC4709166
Gene lists read by software from the paper's tables and supplementary files (Rummagene). Names were converted to human gene symbols, whatever the organism studied; row order is not kept.

Column: ppat.1005339.s012.docx-0-Gene_Name
Caption: Entrez ID for genes mentioned in text.(DOCX)  Click here for additional data file
Genes (31): ARHGAP25 LZTFL1 CXXC1 ZNF595 BDH2 KCTD17 ADGRG1 NCOR1 CXCL9 TOM1 PDIA4 PAX5 TET2 CD19 NOTCH1 PPP1R1B CTCF ATAD1 PARP1 EBF1 GAPDH RNF144B IRF4 ICA1 PRDM1 BATF FCER2 IL7 PDLIM7 DUSP16 HES1
